Gene lists read by software from the paper's tables and supplementary files (Rummagene). Names were converted to human gene symbols, whatever the organism studied; row order is not kept.

Genes (8): ATP5PF F10 F2 F3 F5 F7 F8 F9
Column: IDRD_24_1259371.nxml--Unnamed_0
Caption: surfactants (Span 60 or Brij 5) and CHOL were mixed at different molar concentrations (**Table 1**)  Composition, mean diameter and drug entrapment efficiency for DTZ-loaded niosomesFormulaF1F2F3F4F5F6F7F8F9F10

Paper: PMC8241015
